Source: Rummagene, which extracts columns of genes from supplementary tables. Genes are given as human symbols even where the study used another organism, and not in the table's order.

Genes (146): AKR1E2, ALOX5AP, ALX1, APOOL, ASAH1, ASMTL, BCAN, BDH1, BEX3, BEX4, C9, CALCOCO2, CALD1, CALM2, CASK, CAT, CCDC74A, CCRL2, CD300LF, CD83, CD99L2, CEBPZOS, CGAS, CHCHD2, CHIC1, CLEC2B, COL27A1, CRACD, CTSF, CXCR4, CYP2R1, DEPTOR, DOCK11, DYSF, EHD3, EHHADH, ELAVL4, EMB, EVC, EVC2, FAM171B, FBN2, FCGBP, FZD1, GBP2, GCNT1, GEMIN8, GK, GPRASP3, H1-1, H2BC3, H3C3, H3C6, HIP1, HLA-DPA1, HLA-DPB1, HLA-DQA1, ICAM5, INPP5F, IQCK, JAG1, JAK3, KCNJ2, KCNMB3, KIRREL1, KLHL13, LGALS3, LIPA, LYNX1, M1AP, MFAP3L, MID1IP1, MMD, MNDA, MRPL48, MSL3, MXD1, NDRG2, NDUFS4, NFATC2, NSD1, NSMCE1, NXF3, OFD1, OLFML3, OLR1, OPTN, PAX8, PDE4D, PFKM, PHC1, PHKA2, PID1, PIGA, PODXL2, POTEE, POTEF, POU2F2, PPARGC1A, PPFIA2, PPIC, PRKX, PROS1, PSMD5, PXMP4, RAB9A, RFX4, RND3, RPIA, RPL39L, RPS6KA2, RTKN, RUBCNL, S100A4, S100A6, SCN1B, SCRN1, SH3KBP1, SLC9A7, SLITRK4, SMS, SORL1, SPARC, SPINT2, SPTBN1, STAG2, SYT11, TBX18, TCEAL9, TGFBI, THEM6, TNFRSF11A, TNFSF13B, TOM1L1, TOX2, TUSC1, TYW3, WDR44, WWC3, XPNPEP2, ZNF248, ZNF502, ZNF528, ZNF558, ZNF619, ZNF714
Column: 41598_2023_49294_MOESM6_ESM.xlsx-f-PD1_vs_f-ISO1_iMGL_VEH-Unnamed_0
Caption: Supplementary Information 1

Genes (78): ALX1, APOOL, ARHGAP6, ARSD, ASMTL, ATP11C, BDH1, BEX4, CAT, CD99L2, CEBPZOS, CGAS, CHCHD2, CHIC1, CNTNAP4, COMMD7, CXorf38, CYBB, CYP2R1, EHD3, EHHADH, ELAVL4, EMB, FERMT2, GEMIN8, GK, GK3, GPRASP3, HM13, KCNJ2, KCNMB3, KDM5C, KHDRBS3, LIPA, LOC102723564, LY75, LYNX1, MAPRE1, MID1IP1, MOSPD2, MS4A7, MSL3B, MT2A, NDRG2, NKG7, NSMCE1, NXF3, PAX8, POTEF, PRPS2, PRRG4, PSMD5, PTPRB, RAB9A, RPS6KA3, S100A6, SCN1B, SCRN1, SH3KBP1, SLITRK4, SMS, STAG2, STS, SYT11, TBC1D7, TCEAL4, TCEANC, THEM6, TM9SF4, TMEM273, TYW3, USP11, ZNF200, ZNF248, ZNF502, ZNF528, ZNF558, ZNF619
Column: 41598_2023_49294_MOESM6_ESM.xlsx-f-PD1_vs_f-ISO1_iMGL_IFN-Unnamed_0
Caption: Supplementary Information 1

Genes (88): ABCA6, ACADL, ACADM, ACADS, ACADSB, ADGRE5, AKT1, APAF1, ARG1, BCL2, BIN1, CAT, CCL2, CD33, CD80, CD86, CEBPA, CFLAR, CTSF, CX3CR1, CYBB, DNM1L, EGR1, ELAVL4, ENTPD1, FCGR3A, FOS, FOSB, GAS6, GPX3, GPX8, HLA-DRA, IFI44, IRF8, ITGAL, JUN, KDR, KLF2, KLF4, LRRK2, LYNX1, MAF, MEF2A, MEF2C, MERTK, MID1IP1, MMP9, MRC1, MS4A4A, MS4A7, MTF1, MTIF3, NFKB1, NOX4, NOX5, NUP160, OLR1, P2RY12, PELI1, PIEZO1, PILRB, PLCG2, PPARGC1A, PRDX2, PROS1, PSMD5, RAB5A, RELA, RGS1, RHOB, RUNX2, S100A6, S1PR1, SALL1, SCARB1, SCRN1, SELPLG, SERPINH1, SLITRK4, SOD2, SOD3, SREBF1, STAT2, STAT3, SYT11, TMEM119, TNF, WASF2
Column: 41598_2023_49294_MOESM9_ESM.xlsx-Average_expression_and-Unnamed_0; 41598_2023_49294_MOESM9_ESM.xlsx-Average_expression_and-Unnamed_5
Caption: expression pattern for SELPLG and TMEM119, which were significantly lower (Fig. 5d, Supp. Table **S4**)  Supplementary Table S4

Genes (23): ARHGAP6, BDH1, CAT, CGAS, CYBB, CYP2R1, EHHADH, FERMT2, GK, GPRASP3, KCNJ2, KCNMB3, LY75, MAPRE1, MT2A, PRPS2, PSMD5, PTPRB, RPS6KA3, SH3KBP1, SMS, STAG2, SYT11
Column: 41598_2023_49294_MOESM7_ESM.xlsx-f-PD1_vs_f-ISO1_iMGL_IFN-Unnamed_4
Caption: to immune cell activation, cytokine storm, neuroinflammation signalling and metabolism (Fig. 1e, Supp. Table **S2**)  Supplementary Table S2

Genes (100): ABCA6, ACADL, ACADM, ACADS, ACADSB, ADGRE5, AKT1, APAF1, AQP4, AQP9, ARG1, BCL2, BIN1, BMP2, BMP4, CAT, CCL2, CD33, CD80, CD86, CEBPA, CFLAR, CNP, CTSF, CX3CR1, CYBB, DNM1L, EGR1, ELAVL4, ENTPD1, FCGR3A, FOS, FOSB, GAS6, GFAP, GPX3, GPX8, HLA-DRA, IFI44, IRF8, ITGAL, JUN, KDR, KLF2, KLF4, LRRK2, LYNX1, MAF, MAP2, MEF2A, MEF2C, MERTK, MID1IP1, MMP9, MOG, MRC1, MS4A4A, MS4A7, MTF1, MTIF3, NFKB1, NOX1, NOX4, NOX5, NUP160, OLR1, P2RY12, PELI1, PIEZO1, PILRB, PLCG2, PPARGC1A, PRDX2, PRDX6, PROS1, PSMD5, RAB5A, RELA, RGS1, RHOB, RUNX2, S100A6, S1PR1, SALL1, SCARB1, SCRN1, SELPLG, SERPINH1, SLITRK4, SNAP25, SOD2, SOD3, SREBF1, STAT2, STAT3, SYT11, TH, TMEM119, TNF, WASF2
Column: 41598_2023_49294_MOESM1_ESM.docx-0-Gene
Caption: 7109 DEGs in f-ISO1 and f-PD1 iMGL, respectively, compared to basal conditions (Supp. Table **S1**)  Supplementary Table S1

Genes (94): ABCA6, ACADL, ACADM, ACADS, ACADSB, ADGRE5, AKT1, APAF1, AQP4, AQP9, ARG1, BCL2, BIN1, BMP2, BMP4, CCL2, CD33, CD80, CD86, CEBPA, CFLAR, CNP, CX3CR1, CYBB, DNM1L, EGR1, ELAVL4, ENTPD1, FCGR3A, FOS, FOSB, GAS6, GFAP, GPX3, GPX8, HLA-DRA, IFI44, IRF8, ITGAL, JUN, KDR, KLF2, KLF4, LRRK2, LYNX1, MAF, MAP2, MEF2A, MEF2C, MERTK, MID1IP1, MMP9, MOG, MRC1, MS4A4A, MS4A7, MTF1, MTIF3, NFKB1, NOX1, NOX4, NUP160, OLR1, P2RY12, PELI1, PIEZO1, PILRB, PLCG2, PPARGC1A, PRDX2, PROS1, PSMD5, RAB5A, RELA, RGS1, RHOB, RUNX2, S100A6, S1PR1, SALL1, SCARB1, SCRN1, SELPLG, SERPINH1, SLITRK4, SNAP25, SOD3, SREBF1, STAT2, STAT3, TH, TMEM119, TNF, WASF2
Column: 41598_2023_49294_MOESM1_ESM.docx-0-Target
Caption: 7109 DEGs in f-ISO1 and f-PD1 iMGL, respectively, compared to basal conditions (Supp. Table **S1**)  Supplementary Table S1

Genes (22): ARHGAP6, BDH1, CAT, CYBB, CYP2R1, EHHADH, FERMT2, GK, GPRASP3, KCNJ2, KCNMB3, LY75, MAPRE1, MT2A, PRPS2, PSMD5, PTPRB, RPS6KA3, SH3KBP1, SMS, STAG2, SYT11
Column: 41598_2023_49294_MOESM8_ESM.xlsx-Shared_iMGL_IFN_vs_snSEQ_micro-DE_bulk_names
Caption: activation pathways in both of the studies (Fig. 1g, Supp. Fig. 1e, Supp. Table **S3**)  Supplementary Table S3

Paper: PMC10719377
